Source: Rummagene, which extracts columns of genes from supplementary tables. Genes are given as human symbols even where the study used another organism, and not in the table's order.

Genes (638): AAAS AAMP AATF ABHD11 ABLIM3 ABTB3 ACAA1 ACER1 ACRBP ACSL1 ACTN2 ACY3 ADA2 ADGRB1 ADHFE1 ADIPOR2 AFF4 AGAP4 AGPS AIRIM AKAP10 AKIRIN1 AKT3 ALDOB ALG14 ALKAL2 ALOX5AP ANKDD1A ANKHD1 ANO7 ANXA9 AP2S1 AP4M1 APOL3 APPL2 APTX AQR ARF4 ARFGAP2 ARL4D ARMC5 ARPC2 AS3MT ASS1 ATF2 ATL1 ATOX1 ATP1A2 ATP5F1E ATP5IF1 ATP5MJ ATXN10 ATXN7L2 AUP1 AURKC AVPI1 B3GNT7 BACE1 BBS10 BCKDK BCL2A1 BECN1 BEND5 BICD2 BIRC5 BRF1 BRPF1 BTBD17 C10orf143 C19orf53 C1orf54 C1orf56 C22orf15 C2CD5 C2orf81 C9orf40 CA11 CAB39 CAMK2A CAMSAP1 CAPG CAPN15 CAPS2 CARS1 CASP4 CASP9 CCDC150 CCDC170 CCER2 CCL24 CCNA1 CCNI2 CCNJL CD1E CD22 CD2BP2 CD302 CD33 CD3E CD4 CDC20 CDC42 CDCA8 CDRT4 CDS2 CDYL2 CEACAM1 CEACAM19 CEACAM8 CELA3A CEND1 CEP164 CEP85 CHAC1 CHCHD4 CHMP2A CHMP6 CIMAP1B CISD3 CKAP2L CLDN4 CLEC12A CLEC1B CLEC2L CLIP2 CLK3 CNGA4 COIL COMMD10 COMMD3 COPS3 COPS7A COQ3 COX6A2 COX7A2L CPB2 CPSF2 CPT1C CRADD CREB3L3 CREBBP CREM CRIP3 CRYBG2 CSE1L CTF1 CTSO CUL2 CUL7 CXCR1 CXCR2 CYP17A1 CYP1B1 CYP2D6 CYP4F3 CYSLTR2 DARS2 DBNL DBT DCLRE1C DDI2 DDRGK1 DEMA1 DENND11 DENND2C DENND3 DHRS7 DHRS7B DIDO1 DISP1 DNAJA1 DNAJC12 DNAJC19 DNAJC8 DOK2 DOK7 DPH1 DRAP1 DRC12 DTNA DTWD2 DUSP18 DUSP3 DYNLL1 DZIP3 ECI2 EEIG2 EFEMP2 EIF4B ELOA EMC4 EMP1 ENC1 ENO3 EPS15 ERBIN ERCC4 ERFE ERV3-1 ETFB ETV6 EXO5 EXOSC8 F10 FABP4 FAM110D FAM220A FAM234B FAM3C FBF1 FBXL19 FBXL8 FBXO21 FBXO24 FBXO41 FCGBP FCGRT FDXACB1 FGF11 FGFBP3 FKBP11 FLCN FMNL1 FMNL2 FMNL3 FNDC5 FOLR1 FOXP1 FOXRED2 FRS3 G3BP1 GAL GALM GATA6 GATAD1 GATD3 GDE1 GDF9 GFAP GFI1 GID8 GIMAP4 GMPS GNAQ GNS GPBAR1 GPD1 GPR137B GPR4 GRAMD1A GSDMB GSK3A GSN GSTM1 GSTM5 GVQW3 HACL1 HDDC2 HEATR6 HES6 HHLA2 HILPDA HMOX1 HNRNPLL HPN HROB HSD3B7 HSF2 HSP90AB1 HSPG2 HYLS1 ICAM2 IFIT3 IFT56 IFT70B IGSF22 IL1RN ILKAP ILRUN ING2 ING4 ISG20L2 ITGA5 ITPKB JADE1 KAT6A KCNJ8 KCNMB4 KCNQ5 KCTD6 KIF18B KIF1B KIF3A KIT KLF9 KLHL17 KLHL36 KPNA3 KTI12 L3MBTL2 LAPTM4A LBH LCN8 LCP2 LDAH LETM2 LGALS9 LGALS9B LIN9 LINGO2 LIPA LMNTD2 LMO4 LOC122455342 LOX LPAR3 LPAR5 LRR1 LRRC8B LRRFIP1 LRSAM1 LRWD1 LSM7 LYPLA2 LYST LZTS1 MAP9 MARVELD1 MBOAT7 MCCC1 MDGA1 MED6 MEF2D METTL25B MGME1 MIPEP MIS12 MLLT6 MLX MMAB MMP19 MPND MPP3 MPZ MRPL3 MRTFA MSR1 MT1E MT2A MTERF2 MTFMT MTLN MTOR MTRF1L MTURN MUS81 MVB12B MVK MYO18B MZF1 MZT2B N4BP2L2 NAA15 NAGA NAGLU NAMPT NANS NCK1 NCOA2 NDUFA12 NDUFA6 NDUFB1 NFATC1 NFX1 NGLY1 NID1 NID2 NIN NLRC4 NMI NNT NOXRED1 NPM3 NSMCE2 NT5E NUCB1 NUCLEOLIN NUDC NUDT21 OR6K3 ORMDL3 OSCP1 PACC1 PAK1IP1 PAK4 PANK2 PAQR3 PARG PARS2 PARVB PATL1 PAWR PCGF2 PCMTD1 PCNX4 PCSK4 PCYOX1 PDE12 PDGFRL PDIA2 PDZD7 PI4K2B PIEZO1 PIF1 PIGH PIGK PIK3IP1 PIWIL2 PLEKHF2 PLEKHM2 PNISR PNKD PNRC1 PODN POLR2C POLR2J POLR3C POP5 PPP1R9B PPP2R1A PPP6R2 PRKCE PRMT5 PRR29 PRR33 PRSS53 PRSS8 PSMC3IP PSMD4 PSME4 PSPC1 PTAR1 PTGR1 PTK7 PTPN18 PTPRJ PTPRO PUF60 PWP2 PYROXD2 RAB11B RAB1A RAB38 RAB5A RABGEF1 RABGGTB RAD9A RANBP6 RBM19 RBM43 RBM45 RBX1 RCN3 RCOR3 REM2 RETSAT RGS18 RHOU RIC3 RIF1 RNASE2 RNF11 RNF14 RNF169 RNF215 RPL4 RTCA RTKN RWDD3 S100PBP SAP30 SCARF1 SCG5 SCN1B SCRG1 SCRIB SDR39U1 SEC14L2 SELP SEM1 SENP2 SERPINE3 SESN2 SETD1A SFRP5 SFXN3 SHLD3 SIK2 SIMC1 SKIC8 SLC13A4 SLC16A1 SLC16A10 SLC17A9 SLC25A34 SLC25A41 SLC2A5 SLC2A8 SLC37A4 SLC43A1 SLC43A2 SLC48A1 SLC50A1 SLC51A SLCO4A1 SMG7 SMG9 SMKR1 SMNDC1 SMPD4 SMTNL1 SNAPC2 SNAPC3 SNX2 SNX4 SNX5 SPATA2 SPATA25 SPATA6L SPC24 SPDEF SPDL1 SPECC1 SPG21 SPHK2 SPPL2A SPRN SPTBN5 SPX SREK1 SRFBP1 SRGN SRSF12 SSTR3 ST6GALNAC2 ST7L STK3 STK32C STOML1 STRN STX1A STX1B TAF2 TAF6 TAF8 TAT TBC1D9 TC2N TCEA3 TCF20 TCF25 TENT5A TMBIM1 TMCO6 TMED8 TMEM14A TMEM17 TMEM175 TMEM184B TMEM248 TMEM263 TMEM43 TMEM51 TMEM54 TMEM63A TMEM98 TNFAIP6 TOP1 TPST1 TRAP1 TRIM7 TRMO TRMU TSGA10IP TSKS TSNAX TSPYL1 TTC9C TTL TYMP TYMS UBB UBE2M UBE3B UBXN6 UGT2B17 UPK1A VAC14 VKORC1 VPREB3 VPS41 WASHC5 WBP2NL WDR24 WDR4 WDR54 WDR81 WEE1 WNT10B XRCC3 XYLT2 YARS1 YWHAG ZBED2 ZBTB2 ZBTB37 ZC3HAV1 ZDHHC19 ZFYVE28 ZNF107 ZNF143 ZNF224 ZNF3 ZNF331 ZNF410 ZNF514 ZNF532 ZNF572 ZNF579 ZNF629 ZNF646 ZNF668 ZNF671 ZNF691 ZNF79 ZNF804A ZNF805 ZNF846
Column: 43032_2025_2010_MOESM1_ESM.xls-2-gene

Genes (640): AAAS AAMP AATF ABHD11 ABLIM3 ABTB3 ACAA1 ACER1 ACRBP ACSL1 ACTN2 ACY3 ADA2 ADGRB1 ADHFE1 ADIPOR2 AFF4 AGAP4 AGPS AIRIM AKAP10 AKIRIN1 AKT3 ALDOB ALG14 ALKAL2 ALOX5AP ANKDD1A ANKHD1 ANO7 ANXA9 AP2S1 AP4M1 APOL3 APPL2 APTX AQR ARF4 ARFGAP2 ARL4D ARMC5 ARPC2 AS3MT ASS1 ATF2 ATL1 ATOX1 ATP1A2 ATP5F1E ATP5IF1 ATP5MJ ATXN10 ATXN7L2 AUP1 AURKC AVPI1 B3GNT7 BACE1 BBS10 BCKDK BCL2A1 BECN1 BEND5 BICD2 BIRC5 BRF1 BRPF1 BTBD17 C10orf143 C19orf53 C1orf54 C1orf56 C22orf15 C2CD5 C2orf81 C9orf40 CA11 CAB39 CAMK2A CAMSAP1 CAPG CAPN15 CAPS2 CARS1 CASP4 CASP9 CAST CCDC150 CCDC170 CCER2 CCL24 CCNA1 CCNI2 CCNJL CD1E CD22 CD2BP2 CD302 CD33 CD3E CD4 CDC20 CDC42 CDCA8 CDRT4 CDS2 CDYL2 CEACAM1 CEACAM19 CEACAM8 CELA3A CEND1 CEP164 CEP85 CHAC1 CHCHD4 CHMP2A CHMP6 CIMAP1B CISD3 CKAP2L CLDN4 CLEC12A CLEC1B CLEC2L CLECL1 CLIP2 CLK3 CNGA4 COIL COMMD10 COMMD3 COPS3 COPS7A COQ3 COX6A2 COX7A2L CPB2 CPSF2 CPT1C CRADD CREB3L3 CREBBP CREM CRIP3 CRYBG2 CSE1L CTF1 CTSO CUL2 CUL7 CXCR1 CXCR2 CYP17A1 CYP1B1 CYP2D6 CYP4F3 CYSLTR2 DARS2 DBNL DBT DCLRE1C DDI2 DDRGK1 DEMA1 DENND11 DENND2C DENND3 DHRS7 DHRS7B DIDO1 DISP1 DNAJA1 DNAJC12 DNAJC19 DNAJC8 DOK2 DOK7 DPH1 DRAP1 DRC12 DTNA DTWD2 DUSP18 DUSP3 DYNLL1 DZIP3 ECI2 EEIG2 EFEMP2 EIF4B ELOA EMC4 EMP1 ENC1 ENO3 EPS15 ERBIN ERCC4 ERFE ERV3-1 ETFB ETV6 EXO5 EXOSC8 F10 FABP4 FAM110D FAM174C FAM220A FAM234B FAM3C FBF1 FBXL19 FBXL8 FBXO21 FBXO24 FBXO41 FCGBP FCGRT FDXACB1 FGF11 FGFBP3 FKBP11 FLCN FMNL1 FMNL2 FMNL3 FNDC5 FOLR1 FOXP1 FOXRED2 FRS3 G3BP1 GAL GALM GATA6 GATAD1 GATD3 GDE1 GDF9 GFAP GFI1 GID8 GIMAP4 GMPS GNAQ GNS GPBAR1 GPD1 GPR137B GPR4 GRAMD1A GSDMB GSK3A GSN GSTM1 GSTM5 HACL1 HDDC2 HEATR6 HES6 HHLA2 HILPDA HMOX1 HNRNPLL HPN HROB HSD3B7 HSF2 HSP90AB1 HSPG2 HYLS1 ICAM2 IFIT3 IFT56 IGSF22 IL1RN ILKAP ILRUN ING2 ING4 ISG20L2 ITGA5 ITPKB JADE1 KAT6A KCNJ8 KCNMB4 KCNQ5 KCTD6 KIF18B KIF1B KIF3A KIT KLF9 KLHL17 KLHL36 KPNA3 KTI12 L3MBTL2 LAPTM4A LBH LCN8 LCP2 LDAH LETM2 LGALS9 LGALS9B LIN9 LINGO2 LIPA LMNTD2 LMO4 LOX LPAR3 LPAR5 LRR1 LRRC8B LRRFIP1 LRSAM1 LRWD1 LSM7 LYPLA2 LYST LZTS1 MAP9 MARVELD1 MBOAT7 MCCC1 MDGA1 MED6 MEF2D METTL25B MGME1 MIPEP MIS12 MLLT6 MLX MMAB MMP19 MPND MPP3 MPZ MRPL3 MRTFA MSR1 MT1E MT2A MTERF2 MTFMT MTLN MTOR MTRF1L MTURN MUS81 MVB12B MVK MYO18B MZF1 MZT2B N4BP2L2 NAA15 NAGA NAGLU NAMPT NANS NCK1 NCOA2 NDUFA12 NDUFA6 NDUFB1 NFATC1 NFX1 NGLY1 NID1 NID2 NIN NLRC4 NMI NNT NOXRED1 NPM3 NSMCE2 NT5E NUCB1 NUCLEOLIN NUDC NUDT21 OR6K3 ORMDL3 OSCP1 PACC1 PAK1IP1 PAK4 PANK2 PAQR3 PARG PARS2 PARVB PATL1 PAWR PCGF2 PCMTD1 PCNX4 PCSK4 PCYOX1 PDE12 PDGFRL PDIA2 PDZD7 PI4K2B PIEZO1 PIF1 PIGH PIGK PIK3IP1 PIWIL2 PLEKHF2 PLEKHM2 PNISR PNKD PNRC1 PODN POLR2C POLR2J POLR3C POP5 PPP1R9B PPP2R1A PPP6R2 PRKCE PRMT5 PRR29 PRR33 PRSS53 PRSS8 PSMC3IP PSMD4 PSME4 PSPC1 PTAR1 PTGR1 PTK7 PTPN18 PTPRJ PTPRO PUF60 PWP2 PYROXD2 RAB11B RAB1A RAB38 RAB5A RABGEF1 RABGGTB RAD9A RANBP6 RBM19 RBM43 RBM45 RBX1 RCN3 RCOR3 REM2 RETSAT RGS18 RHOU RIC3 RIF1 RNASE2 RNF11 RNF14 RNF169 RNF215 RPL4 RTCA RTKN RWDD3 S100PBP SAP30 SCARF1 SCG5 SCN1B SCO2 SCRG1 SCRIB SDR39U1 SEC14L2 SELP SEM1 SENP2 SERPINE3 SESN2 SETD1A SFRP5 SFXN3 SHLD3 SIK2 SIMC1 SKIC8 SLC13A4 SLC16A1 SLC16A10 SLC17A9 SLC25A34 SLC25A41 SLC2A5 SLC2A8 SLC37A4 SLC43A1 SLC43A2 SLC48A1 SLC50A1 SLC51A SLCO4A1 SMG7 SMG9 SMKR1 SMNDC1 SMPD4 SMTNL1 SNAPC2 SNAPC3 SNX2 SNX4 SNX5 SPATA2 SPATA25 SPATA6L SPC24 SPDEF SPDL1 SPECC1 SPG21 SPHK2 SPPL2A SPRN SPTBN5 SPX SREK1 SRFBP1 SRGN SRSF12 SSTR3 ST6GALNAC2 ST7L STK3 STK32C STOML1 STRN STX1A STX1B TAF2 TAF6 TAF8 TAT TBC1D9 TC2N TCEA3 TCF20 TCF25 TENT5A TMBIM1 TMCO6 TMED8 TMEM14A TMEM17 TMEM175 TMEM184B TMEM248 TMEM263 TMEM43 TMEM51 TMEM54 TMEM63A TMEM98 TNFAIP6 TOP1 TPST1 TRAP1 TRIM7 TRMO TRMU TSGA10IP TSKS TSNAX TSPYL1 TTC9C TTL TYMP TYMS UBB UBE2M UBE3B UBXN6 UGT2B17 UPK1A VAC14 VKORC1 VPREB3 VPS41 WASHC5 WBP2NL WDR24 WDR4 WDR54 WDR81 WEE1 WNT10B XRCC3 XYLT2 YARS1 YWHAG ZBED2 ZBTB2 ZBTB37 ZC3HAV1 ZDHHC19 ZFYVE28 ZNF107 ZNF117 ZNF143 ZNF224 ZNF3 ZNF331 ZNF410 ZNF514 ZNF532 ZNF572 ZNF579 ZNF629 ZNF646 ZNF668 ZNF671 ZNF691 ZNF79 ZNF804A ZNF805 ZNF846
Column: 43032_2025_2010_MOESM1_ESM.xls-2-gene_name

Genes (1174): AATF ABCB11 ABCC10 ACP5 ACSM6 ACTL6B ACVR2B ACY3 ADAD1 ADAM11 ADAM22 ADAMTS14 ADAMTSL5 ADGRL1 ADIPOR2 ADM ADSL AEBP1 AGBL4 AGFG2 AGPAT3 AGT AHSA1 AK5 AKAP10 ALDH16A1 ALDH1L2 ALDH3B2 ALDH4A1 AMBN AMY1A ANHX ANKDD1A ANKIB1 ANKRD1 ANKRD10 ANKRD26 ANKS3 ANO7 AP4M1 AP5S1 APCDD1L APH1A APOL3 APOL4 APPBP2 APPL1 APPL2 APTX AQP12B ARF4 ARHGAP20 ARHGAP26 ARID1A ARID5B ARPC5 ASAP3 ASB14 ASCL1 ASL ASTL ATAD5 ATF1 ATG10 ATG16L1 ATP11B ATP4B ATP5IF1 ATP5MC3 ATP5MJ ATP6V1G3 ATXN3 AVPI1 AZGP1 B4GALNT2 B4GALT1 BACE1 BAG1 BAZ2B BBX BCAS3 BCKDK BCL7C BCL9L BEND5 BLTP1 BNIP3 BOLA2 BRAF BRDT BRI3BP BRSK1 BSPH1 BTBD7 BTBD8 C11orf58 C16orf90 C19orf53 C19orf84 C1QA C1QB C1QC C1QL1 C1orf146 C1orf167 C1orf54 C1orf94 C20orf202 C3orf22 C4orf33 C8orf48 CA14 CA4 CAAP1 CABP5 CACHD1 CACNG5 CACNG6 CACNG8 CALHM5 CALHM6 CAMSAP2 CAPG CASP8AP2 CASTOR1 CCDC157 CCDC171 CCDC3 CCDC39 CCDC42 CCDC43 CCDC50 CCL1 CCL13 CCL24 CCL26 CCNE1 CD300A CD300LB CD300LG CD302 CD3G CD52 CD53 CDC25B CDHR3 CDRT15 CDRT4 CDS2 CDYL2 CEACAM1 CELA3B CEP164 CFAP69 CFAP77 CFAP92 CFAP99 CH25H CHCHD4 CHCT1 CHKB CHMP2A CHMP5 CHP2 CHRNA3 CHST13 CIART CIC CILP CKAP5 CLCN6 CLDN25 CLDN4 CLDND2 CLEC10A CLEC12A CLEC1B CLEC2A CLEC2B CLPX CNN1 CNPY1 CNPY4 CNTLN COG7 COL5A2 COL9A2 COMMD3 COMMD3-BMI1 COPS6 COQ3 COQ6 COX10 COX6B2 CPE CPEB3 CPSF2 CRABP2 CRCP CRLF3 CSAD CSTPP1 CTF1 CTHRC1 CTSD CTSS CTU1 CTU2 CUL7 CWH43 CXCL11 CXCL17 CXCR5 CXXC4 CYB561 CYFIP1 CYP2D6 CYP2E1 CYP3A43 CYP3A7 CYP4F12 CYP4F22 CYP4F8 CYRIA CYSLTR2 CYTH3 DACH1 DBF4B DBNDD2 DBNL DCAF4L2 DCLRE1A DCPH1 DCST1 DCST2 DCTPP1 DCUN1D1 DCUN1D4 DDB2 DDC DDI1 DDI2 DDX19A DDX24 DDX27 DDX59 DEDD2 DEK DENND2A DENND6A DHX37 DIABLO DIDO1 DKK4 DLEU7 DLK2 DLX3 DLX5 DLX6 DMRT3 DNAAF19 DNAH12 DNAH6 DNAI4 DNAJA1 DNAJB13 DNAJC16 DNAJC25 DNAJC25-GNG10 DNAJC8 DNER DOK2 DPY30 DTX2 DUSP4 DZANK1 E2F2 ECSIT EEIG2 EFCAB7 EFHD2 EFNA1 EFTUD2 ELAVL4 ELMOD3 ELOF1 EML5 EMP1 ENAM ENDOU EOMES EP300 EPB41L3 EPHA3 EPHA8 EPHX4 ERF ERN2 ERV3-1 ERVW-1 ETHE1 EVI5 EXOC8 EXOG F10 F7 FAM161B FAM187A FAM216B FAM220A FAM221B FAM222A FAM3C FAM90A1 FANCE FARS2 FASLG FAT2 FBLN1 FBLN2 FBLN5 FBXL19 FBXL22 FBXO24 FBXO43 FBXO5 FEZF2 FGB FGF23 FGF6 FHDC1 FIG4 FIGNL1 FIZ1 FKBP5 FNBP1L FNDC5 FOLH1 FSTL3 FTMT FXR1 FYB2 FZD5 FZD6 G2E3 G6PC2 G6PC3 GABRG1 GADL1 GAL3ST4 GALM GBGT1 GBP1 GBP3 GBP5 GCA GCK GDF3 GEN1 GFAP GFI1 GFY GGA2 GGH GHRL GID8 GIGYF1 GJA5 GJC3 GLMN GMPS GNAI3 GNAQ GNB2 GNGT2 GNS GOLPH3L GOPC GPAT2 GPC1 GPC2 GPR161 GPR61 GPRC5C GPRIN3 GRAMD1A GRM5 GSTM1 GSTM2 GSX1 GTF2H2C GTPBP2 GTSE1 GUSB GYPB GYS2 H1-7 H2BC26 HABP2 HBA2 HBM HBZ HDGF HDLBP HEATR5A HEMGN HENMT1 HERC2 HESX1 HFM1 HIC2 HINT2 HINT3 HJURP HMBOX1 HNRNPA3 HOPX HORMAD1 HPCA HPN HPS1 HSBP1L1 HSD3B7 HSP90AB1 HSPBP1 HTR1B IBTK ID3 IFFO2 IFI27 IFI27L1 IFIT2 IFITM10 IFNA21 IFT74 IGFBP6 IGLON5 IKZF1 IL17RD IL31 IL9 ING4 INPP5J INSRR INTS9 IPO7 IRAK2 IRAK4 IREB2 IRS1 ISG20 ISG20L2 ISM2 ITGA3 ITGA9 ITGAL ITGB3BP ITGB7 ITLN1 ITM2B IVL JAG1 JCHAIN KAT8 KATNA1 KAZALD1 KBTBD6 KBTBD8 KCNA10 KCNB1 KCNE4 KCNIP1 KCNK10 KCNN2 KCNS2 KIF13B KIF16B KIF18B KLC1 KLF10 KLF16 KLF5 KLF9 KLK10 KLK11 KLK12 KLK13 KLK14 KLK8 KLK9 KLRF1 KLRF2 KMT5C KPLCE KPNA5 KPRP KRIT1 KRTAP10-10 KRTAP10-11 KRTAP10-9 KRTAP12-3 KRTAP12-4 KRTAP5-7 KRTAP5-8 KSR1 LALBA LAMTOR4 LATS1 LAYN LCE1A LCE1B LCE1C LCE1D LCE1E LCE1F LCE2A LCE2B LCE2C LCE2D LCE3A LCE3B LCE3C LCE3D LCE3E LCE4A LCE6A LCE7A LDHAL6B LDHB LECT2 LGALS9 LGALS9B LGMN LHFPL5 LHX1 LIM2 LIPA LIPH LMO2 LOC102724200 LOC128031834 LOC128071544 LOC128092253 LOC128125816 LONRF1 LOX LOXL1 LRATD1 LRCH4 LRIF1 LRMDA LRP4 LRRC19 LRRC37A3 LRRC66 LRRC73 LRRTM2 LRRTM3 LY75 LY75-CD302 LYN LYPD5 LZTS1 MAD2L1BP MADD MAGEL2 MAML3 MARCHF5 MARCHF7 MARVELD1 MAST4 MASTL MAVS MBD3L2 MBD3L2B MBD3L3 MBLAC1 MBOAT2 MCCC1 MCHR1 MCM7 MDGA1 MED18 MED29 MEIOC MEMO1 MEPCE METTL25B MGA MGAT5B MGRN1 MINAR1 MIP MIPEP MISO1 MISP MKRN3 MLXIP MMAB MMP16 MMP27 MNDA MNT MOSPD3 MPC2 MPP2 MPP3 MRI1 MRPL2 MRPL24 MRPL42 MRPL48 MRPS21 MRTFA MSGN1 MTFMT MTG1 MTHFR MTHFS MTRF1L MVK MYADML2 MYL7 MYO1E MYSM1 MZF1 NAA60 NADSYN1 NAGA NBPF6 NCCRP1 NDN NDUFB1 NEFL NEU3 NFE2L2 NFX1 NHSL1 NHSL3 NIPA2 NIPSNAP3A NIPSNAP3B NKD2 NKG7 NLRC4 NMI NOPCHAP1 NOTUM NPAS1 NPB NPIPB2 NPM2 NPPA NPPB NR1H3 NRAP NSMAF NTRK1 NUDT16L1 NUP43 NXPE1 NYAP1 OCIAD2 OLIG1 OLIG2 OPTN OR10K1 OR10K2 OR10R2 OR10T2 OR10X1 OR10Z1 OR11G2 OR13D1 OR1D2 OR1E2 OR1G1 OR2AE1 OR2L5 OR2L8 OR3A3 OR4A15 OR4A16 OR4A5 OR4C11 OR4C12 OR4C13 OR4C15 OR4C16 OR4C46 OR4C6 OR4N5 OR4P4 OR4S2 OR52I1 OR52I2 OR52N1 OR52N4 OR52N5 OR56B2 OR5AP2 OR5AR1 OR5BS1 OR5D13 OR5D14 OR5D16 OR5D18 OR5D3 OR5H15 OR5H6 OR5I1 OR5L1 OR5L2 OR5M1 OR5M11 OR5M8 OR5W2 OR6K2 OR6K3 OR6K6 OR6N1 OR6N2 OR6P1 OR6X1 OR6Y1 OR8K1 OR9G1 ORAI3 OSBPL1A OSTN OTUB2 PAAF1 PAF1 PAH PAK4 PALM PATL1 PAX1 PCIF1 PCNA PCOLCE PCYOX1L PDCD7 PDE12 PDGFD PDGFRA PDLIM1 PEAR1 PEX26 PGAM2 PGM1 PHACTR4 PHOSPHO1 PHYKPL PI4K2A PIANP PIBF1 PIGT PIGV PIGW PIH1D1 PILRA PILRB PIP4K2A PIP4K2B PITX2 PLA2G3 PLA2R1 PLAA PLEKHS1 PLPP7 PML PMP22 PMVK PNISR POLD2 POLM POLR1C POLR2K POU2AF1 POU2AF2 POU2AF3 POU3F3 PPA2 PPFIBP2 PPP1R13B PPP1R35 PPP2R1B PPP6R1 PPP6R2 PPY PREX1 PRH2 PRICKLE2 PRLHR PRSS53 PRSS57 PSG3 PSG8 PSIP1 PTGDR PTGER2 PTGR1 PTHLH PTK7 PTPN21 PTPRK PUS7L PVRIG PXDNL PYCR1 PYY RAB3C RAB6A RAD52 RALB RAPGEF3 RAPSN RARG RASL12 RB1 RBBP9 RBM43 RBMXL1 RCBTB2 RCC1 RFXAP RGPD3 RHBDD1 RHBDD2 RHOC RHOT1 RIMS2 RMND1 RNF126 RNF166 RNF169 RNF185 RNF214 RNF228 ROBO1 ROBO2 ROR1 RPAP2 RPAP3 RPL10A RPP30 RPS23 RPTN RUFY3 RUMY1 RXRA S100PBP SAP25 SBF2 SBK1 SCART1 SCN1B SCN3B SCN5A SCUBE1 SEC13 SEC23B SELENOF SELENOM SEMA3A SENP2 SEPHS2 SEPTIN1 SEPTIN3 SEPTIN8 SESN2 SETD1A SF3A1 SFRP5 SFXN3 SGSM2 SGSM3 SGTB SH3RF1 SHISA6 SHISA8 SIDT1 SIGLEC10 SIGLEC9 SIK2 SIL1 SKIDA1 SLC10A6 SLC16A1 SLC16A11 SLC16A13 SLC17A7 SLC25A17 SLC25A47 SLC27A5 SLC30A6 SLC33A1 SLC34A2 SLC35G3 SLC39A7 SLC43A1 SLC48A1 SLC51B SLC5A9 SLC6A16 SLC6A5 SLFN12 SLFN5 SLX1B SMAD9 SMAP2 SMC5 SMC6 SMCP SMIM10L3 SMIM45 SMNDC1 SMPD2 SMTN SMTNL1 SMU1 SMYD3 SNAPC3 SOAT2 SOCS2 SOST SPACA1 SPACA3 SPACDR SPAG1 SPAG11A SPAG6 SPAG8 SPARC SPAST SPATA6 SPATA7 SPCS2 SPDYE1 SPDYE17 SPDYE18 SPDYE3 SPECC1 SPG21 SPINK4 SPRN SPRYD3 SPTA1 SPX SRC SRD5A2 SRFBP1 SRR SSBP2 SSC4D ST20-MTHFS ST3GAL2 ST6GAL2 STAU2 STK3 STK35 STOML1 STX1B STX4 STX6 SULT1A4 SVIL SVOPL SYCN SYPL1 SYT6 SYT8 TAB2 TACR1 TACR3 TACSTD2 TAF4 TAF6 TAS2R13 TAS2R19 TAS2R20 TAS2R30 TAS2R31 TAS2R43 TAS2R46 TAS2R50 TATDN2 TBC1D21 TBC1D30 TBPL1 TBX18 TC2N TCEA3 TCF20 TEAD3 TEC TEFM TENT5A TET2 TFR2 TGFBI TGM6 TIAM1 TIMELESS TIMM10 TJAP1 TLX1 TMEM117 TMEM126A TMEM150B TMEM160 TMEM17 TMEM191C TMEM229B TMEM242 TMEM41B TMEM43 TMEM51 TMEM54 TMEM98 TMPRSS11A TMPRSS3 TNFRSF17 TNFRSF19 TNNI2 TNPO1 TP63 TPM4 TRABD2B TRAPPC10 TRAPPC14 TRAPPC3L TRIM24 TRIM28 TRIM4 TRIM48 TRIM51 TRIM68 TRIM71 TRIP11 TRMU TRNAU1AP TRPM3 TRPM4 TSC22D4 TSPAN32 TSPEAR TSR1 TTC14 TTC38 TTC39B TTC8 TTC9 TTPA TUBB8B TULP1 TVP23C-CDRT4 TWF1 TXNRD3 TYW1 UBAP1L UBE2F UBE2L6 UBE2M UBE3B UBE4A UBXN11 UGCG UNC45B UNC79 UPK3B USP17L25 USP17L26 USP17L5 USP28 USP32 UTP3 UTS2B VAPB VASN VAX2 VCPKMT VIP VIPAS39 VKORC1 VSIG10L VSTM1 VWF WASHC4 WDFY2 WDR26 WDR4 WDR75 WNK1 WNT16 WNT3A WSB1 WWTR1 XDH XPC XPO5 XPO7 XRCC1 XRCC3 XRRA1 XYLT1 YARS1 YIPF3 YIPF4 YJU2B YTHDF3 YWHAG ZBTB14 ZBTB2 ZBTB45 ZC3H13 ZC3H14 ZC3H4 ZCWPW1 ZFP28 ZFP37 ZFP69 ZFP69B ZFYVE21 ZFYVE27 ZFYVE28 ZKSCAN1 ZMPSTE24 ZNF10 ZNF133 ZNF140 ZNF202 ZNF268 ZNF273 ZNF3 ZNF384 ZNF410 ZNF45 ZNF471 ZNF474 ZNF475 ZNF48 ZNF483 ZNF524 ZNF526 ZNF557 ZNF575 ZNF583 ZNF627 ZNF641 ZNF646 ZNF653 ZNF667 ZNF668 ZNF688 ZNF705A ZNF705B ZNF728 ZNF740 ZNF746 ZNF768 ZNF771 ZNF777 ZNF784 ZNF785 ZNF865 ZNF891 ZNF92 ZP3 ZPLD1 ZSCAN21 ZSWIM1 ZSWIM4
Column: 43032_2025_2010_MOESM1_ESM.xls-3-Gene

Genes (603): AAGAB AAMP AANAT ABCG2 ABHD11 ABTB3 ACADVL ACRBP ACY3 ADAM23 ADAMTS10 ADCY6 ADGRE3 ADIPOR2 ADM ADM5 AFF4 AIRIM AKAP10 AKIRIN1 ALG14 ALG9 ALOX5AP ALPL ANG ANKRD10 AP1G1 APOD APPL2 APTX AQR ARF6 ARMC5 AS3MT ASL ASPSCR1 ATP1B1 ATP2C2 ATP5IF1 ATP5MJ ATXN10 ATXN2 ATXN7L2 AUP1 AURKC B3GNT7 BABAM2 BACE1 BANF1 BBS10 BCAT1 BCKDK BECN1 BEND5 BICD2 BLOC1S5 BMP2 BNIP3 BORCS7 BTBD17 BTG3 C10orf143 C16orf95 C19orf53 C21orf91 C2CD5 C9orf40 CA4 CACNG6 CAMSAP1 CAMSAP2 CAPS2 CAPZA1 CATSPER1 CBL CCDC157 CCDC170 CCDC171 CCDC6 CCDC69 CCND3 CCT6A CD14 CD1B CD1C CD1D CD1E CD302 CD3D CD4 CD83 CDC25B CDCA8 CDK4 CDS2 CEL CENPH CENPM CEP112 CEP164 CEP70 CFAP100 CFAP68 CFAP99 CHCHD4 CHMP2A CHRAC1 CIAPIN1 CLASP2 CLDN4 CLEC12A CLEC12B CLEC1B CLEC2A CMBL CNKSR1 COL19A1 COMMD10 CORO7 COX7A2L CPEB3 CPEB4 CPM CPSF2 CPT1C CREB3L3 CREM CRIP3 CRYBG2 CSE1L CSF1 CSNK1D CTBS CTSD CUL9 CXCR1 CXCR2 CYP4F12 CYRIA DAPK3 DARS2 DCLRE1C DCPH1 DCUN1D1 DDX19B DDX27 DECR1 DEDD2 DENND3 DEPDC7 DHRS7B DHX15 DIDO1 DNAJA3 DNAJA4 DNAJC1 DNAJC8 DNM1 DOK2 DOK7 DPH1 DRC12 DTWD2 DUSP2 DVL2 DYNC1I1 DYNLL1 DZIP3 ECI2 EFCAB11 EHBP1 EIF4A3 EIF4EBP3 ELOA ELOB ENC1 ENTPD5 EPB41L4A ESPNL ETAA1 EXO5 F7 FAM217B FAM220A FAM81A FASLG FBXO21 FBXO41 FCGRT FDXACB1 FER FGF17 FGFBP3 FKBP11 FKBP15 FN1 FNDC5 FOXO3B FOXRED2 FRS3 FYB1 FZD2 GALNT3 GALNT4 GATAD1 GCLC GFRA2 GIMAP4 GLIPR1 GLIPR1L1 GLIPR1L2 GNAI3 GNAQ GNG11 GNS GOLT1B GOT2 GPBAR1 GPR137B GPR161 GPR162 GSDMB GSN GSTM2 GSTM5 GYPB GZMB HBG1 HDDC3 HK1 HLA-DOB HMBOX1 HMGB2 HNRNPH1 HNRNPLL HOXA9 HPN HSD17B1 HSD17B8 HSD3B7 HSF2 HSP90AB1 HSPG2 ICAM2 IDH2 IFFO2 IFIT2 IFT70B IFT74 IGSF22 IGSF23 IL12A IL1RN IRF7 ISOC1 ITGAX JADE1 JAM3 JARID2 JMJD1C KAT6A KCNE1 KIF13B KIF19 KIF1B KLC1 KLF2 KLF9 KLHL36 L3MBTL2 L3MBTL3 LAIR2 LCN12 LCN8 LCP2 LDAH LDLR LETM2 LGALS9 LGALS9B LIPA LIPH LRP6 LRR1 LRRC8B LSM7 LTB4R LZTS1 MAL MAMDC4 MANEA MAP4K4 MARCHF2 MARVELD1 MAVS MBIP MCEE MCL1 MDGA1 METTL27 MGME1 MGST1 MIS12 MLX MPHOSPH10 MPP3 MR1 MRPL48 MRPS15 MRTFA MSR1 MT2A MT3 MTFMT MTRF1L MYD88 MYO18B MYO1E MYO1H MYO5B MZF1 N4BP2L1 NAMPT NAT9 NCBP3 NCOA2 NDUFA12 NDUFAF6 NFE2L2 NFIA NFIL3 NFX1 NHERF1 NIPAL3 NKAPD1 NLRC4 NMI NNT NOC2L NOXRED1 NPM3 NPPA NSG2 NSMCE2 NTNG2 NUCLEOLIN NUDC NUDT17 NUDT22 NUDT8 NUP210L OPTN ORMDL3 OSBPL3 PAK1IP1 PAK4 PAPLN PARS2 PARVA PARVB PATL1 PCED1B PCMTD1 PCNX4 PDE12 PDE1B PDE6G PDIA5 PDZD8 PEX13 PHACTR4 PIP4K2A PIWIL2 PKP4 PLAAT2 PLEKHA1 PLEKHD1 PLEKHG6 PLEKHH2 PLEKHM2 PLXNB2 PNKD PODN POLE POLM POU2F3 PPA2 PPFIA4 PPP1R3D PPP6R3 PRKCA PRKCE PROM2 PRTN3 PSIP1 PSMD1 PSME4 PSMG1 PTAR1 PTCD1 PTGDS PTGES PTGR1 PTPRJ PTPRM PYROXD1 RAB33B RABGEF1 RAD54L RAD9A RALA RASAL2 RASGRF1 RBM19 RBM25 RBM43 RBM45 RCAN1 RCN3 RGPD1 RHOU RIF1 RNASEH1 RNF10 RNF145 RNF169 RNF19A RNF220 ROR1 RPAP2 RPL10A RPL12 RPL15 RPP30 RPS18 RRP15 RTKN RTN4RL1 RWDD3 S100PBP S1PR5 SAMD15 SAMD4B SANBR SAP30 SART1 SBF1 SCART1 SCLT1 SEC14L2 SEC14L3 SECISBP2L SEMA6A SERPINB1 SETD1A SETMAR SFI1 SFMBT1 SFRP5 SFXN3 SGCA SGK1 SHANK1 SIK2 SIMC1 SKIC8 SLC16A1 SLC25A34 SLC25A36 SLC25A41 SLC2A8 SLC43A1 SLC48A1 SLC5A2 SLC66A1 SLC75A1 SLFN12 SLFN12L SLMAP SMARCAL1 SMG7 SMG9 SMIM20 SMNDC1 SMPD4 SMTNL1 SMU1 SNAPC2 SNAPC3 SNRPF SNX5 SNX9 SORT1 SPATA7 SPATS2L SPCS2 SPDYE1 SPG21 SPHK2 SPTBN5 SPX SRF ST6GALNAC2 STAU1 STOML1 STRN STT3A STX18 TAF1C TAF2 TBCD TCP11L1 TFPI TGFB1I1 TIMELESS TIMM10 TLCD4 TM2D1 TM9SF2 TMBIM1 TMED8 TMEM17 TMEM200A TMEM248 TMEM259 TMEM268 TMEM51 TMEM87B TMUB2 TNFAIP6 TNFRSF19 TNFRSF1A TNS3 TOMM20 TOX4 TPD52L1 TPST1 TRAF6 TRIM28 TRIM6 TRIM61 TRIP11 TRMU TSC22D4 TSGA10IP TSNAX TSPAN31 TSPAN9 TSPYL1 TSPYL4 TTC7A TYMP UBE2M UBE3B UBXN6 UFSP1 UGCG UNK USP24 USP28 VCL VIPAS39 VKORC1 VKORC1L1 VPS54 WARS2 WASHC5 WBP2NL WDR24 WDR4 WNT10B WRAP53 WWC1 XCL1 XCL2 XRCC3 YARS1 YIPF4 ZBTB2 ZBTB21 ZC3H13 ZC3H14 ZC3HAV1 ZDHHC19 ZFYVE27 ZFYVE28 ZNF143 ZNF268 ZNF350 ZNF410 ZNF419 ZNF579 ZNF592 ZNF627 ZNF638 ZNF639 ZNF668 ZNF691 ZNF726 ZNF775 ZNF79 ZRANB2 ZSWIM1
Column: 43032_2025_2010_MOESM1_ESM.xls-4-probeID; 43032_2025_2010_MOESM1_ESM.xls-4-Gene

Genes (78): ACY3 ADIPOR2 AKAP10 APPL2 APTX ATP5IF1 ATP5MJ BACE1 BCKDK BEND5 C19orf53 CD302 CDS2 CEP164 CHCHD4 CHMP2A CLDN4 CLEC12A CLEC1B CPSF2 DIDO1 DNAJC8 DOK2 FAM220A FNDC5 GNAQ GNS HPN HSD3B7 HSP90AB1 KLF9 LGALS9 LGALS9B LIPA LZTS1 MARVELD1 MDGA1 MPP3 MRTFA MTFMT MTRF1L MZF1 NFX1 NLRC4 NMI PAK4 PATL1 PDE12 PTGR1 RBM43 RNF169 S100PBP SETD1A SFRP5 SFXN3 SIK2 SLC16A1 SLC43A1 SLC48A1 SMNDC1 SMTNL1 SNAPC3 SPG21 SPX STOML1 TMEM17 TMEM51 TRMU UBE2M UBE3B VKORC1 WDR4 XRCC3 YARS1 ZBTB2 ZFYVE28 ZNF410 ZNF668
Column: 43032_2025_2010_MOESM1_ESM.xls-5-gene

Genes (562): AAMP ABHD11 ABHD13 ABI3 ACAA1 ACACA ACP6 ACRBP ADA2 ADAM15 ADK ADPRHL1 AFDN AIRIM AKIRIN1 AKT3 ALDH1L1 ALDOB ALKBH8 ANKRD49 AP3M1 AP3M2 AP5B1 APEH APOL3 AQR ARF4 ARFGAP2 ARL1 ARMC5 ARPC2 ARSA ARSB ASH2L ASPSCR1 ATF4 ATG3 ATG4B ATP23 ATP5MC3 ATP5MJ ATP8A1 ATXN10 ATXN2 ATXN7L2 AUP1 AURKC AVPI1 B3GNT4 B3GNT7 BACE1 BCDIN3D BECN1 BEST1 BIRC2 BORCS8 BPI BST1 BUB1B C11orf24 C19orf53 C1orf54 C2orf81 C3 C4BPA C5orf58 C9orf40 CA11 CABP5 CALHM2 CAMSAP1 CAPS2 CASP4 CCDC154 CCDC170 CCDC80 CCL24 CD1E CD22 CD2BP2 CD3E CD59 CDC20 CDCA8 CDS2 CDYL2 CEACAM19 CEND1 CEP164 CEP57 CERS5 CHD2 CHMP2A CHMP6 CHST13 CILP2 CLEC12A CLEC1B CLEC2L CLEC4M CLIP2 COIL COMMD3 COPS3 COPS7A COQ3 COX6A2 CPT1C CREB3L3 CREBBP CREM CRYBG2 CSE1L CTF1 CUL2 CXCR1 CXCR2 CYRIB CYSLTR2 DBI DBNL DCTN4 DCUN1D2 DENND11 DENND2C DENND3 DGCR6 DHODH DHRS7 DHRS7B DMKN DOC2B DOK2 DOK7 DPH1 DRAP1 DST DTNA DTWD2 DTX4 DUSP14 DZIP3 ECI2 EFCAB7 EIF4EBP1 EMB EMC4 EPHX3 ERBIN ERCC4 ERFE ERP27 ERV3-1 ESYT2 ETFB EXOC3L1 FAH FAM111A FAM228B FAM76B FBLN7 FBXL19 FBXL8 FBXO21 FBXO27 FCGRT FGF11 FGF17 FGFBP3 FHDC1 FHIP2A FHL2 FKBP1B FKBP9 FLCN FMNL1 FMNL3 FNDC5 FOXO6 FOXRED2 FRS3 FZD1 G3BP1 GALM GANAB GCA GDAP1 GDPD3 GINS4 GK5 GLIPR1 GMPS GNAQ GOLGA4 GP5 GPBAR1 GPD1 GPM6A GPR137B GPR4 GRAMD1A GRAMD2B GRB7 GSN GSTM5 H3C1 H6PD HACE1 HACL1 HDDC2 HDLBP HERC2 HES6 HILPDA HMGB1 HNRNPA2B1 HNRNPLL HPN HSD3B7 HSP90AB1 HYLS1 IDH1 IFIT3 IGFBP2 IGSF22 IL17RA IL1RAP ILKAP ILRUN ING4 INO80B ISG20L2 ITPRID2 JADE1 JAK1 KAT6A KBTBD11 KCNE1 KCNJ8 KCNMB4 KCNQ5 KCTD12 KIF1B KIT KLF9 KLHDC4 KLRG1 KNTC1 KRTAP5-9 L3MBTL2 LACTB LAMTOR2 LCN8 LCP2 LDAH LGALS3 LGALS9B LIN9 LINGO2 LIPA LIPH LMNTD2 LMO4 LPAR3 LRRC8B LRSAM1 LY75 LZTS1 MAP10 MAPK1IP1L MAPK3 MARVELD1 MCOLN2 MCRIP2 MED6 MEF2D MEN1 MERTK METTL25B MGME1 MMAB MMD MOV10 MPND MPP3 MRPL3 MRPL4 MT2A MTMR2 MTOR MTRF1L MTURN MVK MYCBP2 MYLIP MYO1D MYRF MZF1 N4BP2L2 NAA15 NAT14 NCBP3 NCK1 NDUFB1 NECTIN2 NFYC NGLY1 NID2 NIPSNAP3A NLRC4 NMI NPIPB2 NPR2 NSMCE2 NT5E NUCLEOLIN NUDT7 NUP160 OPTN OR52W1 OR6K3 OSBPL1A PACC1 PACS1 PAFAH1B2 PAK1 PAK4 PARP1 PARS2 PARVB PBX1 PCBP2 PCGF2 PCNX4 PCYOX1L PCYT2 PDGFRL PFKL PGRMC2 PI4K2B PIEZO1 PIF1 PIGH PIK3IP1 PIWIL2 PKHD1L1 PLCL1 PLEC PLEKHD1 PLN PNISR PNKD PNRC1 PODN POLR2B POLR3C PPP1R37 PPP6R2 PPP6R3 PPWD1 PRC1 PREX1 PRKCE PRSS53 PRSS8 PTGDR PTGR1 PTPRJ PTPRM PTPRO PVR PYCR1 PYROXD2 PZP QTGAL RAB11B RAB1A RAB20 RAB38 RABGEF1 RABGGTB RALGAPA2 RAPSN RARB RBM19 RBM38 RBM43 RBM45 RBM7 RCN3 RCOR3 REEP6 REM2 RGL4 RGP1 RGS18 RHBDD2 RIBC2 RIDA RNASE2 RNASE3 RNF11 RNF169 RNF212 RPF2 RPS5 RSPH4A RTKN RTN4RL1 RUMY3 RWDD1 RWDD2A S100PBP S1PR4 SAP30 SCN1B SCN2B SCRN1 SCYL3 SDR39U1 SEC14L2 SEC14L5 SELENOO SELP SEMA6B SENP7 SEPTIN2 SERPINB6 SESN2 SETD1A SFRP5 SH3GLB2 SHCBP1 SHLD1 SHLD3 SIDT1 SKIC8 SLC13A4 SLC25A29 SLC25A34 SLC25A35 SLC25A46 SLC26A8 SLC2A6 SLC2A8 SLC31A1 SLC31A2 SLC43A1 SLC48A1 SLC51A SLCO4A1 SMC2 SMG7 SMG9 SMIM3 SMTNL1 SNAPC3 SNX4 SOBP SPATA2 SPATA25 SPDEF SPDL1 SPECC1L SPEN SPG21 SPHK2 SPN SPPL2A SPSB2 SPTBN5 SPX SRP72 SRSF12 STK32C STOML1 STRIT1 STRN STX1A STX1B TAF8 TBC1D9 TFIP11 TIPE3 TLNRD1 TMBIM1 TMEM121B TMEM14A TMEM17 TMEM175 TMEM184B TMEM248 TMEM51 TMEM54 TMEM63A TMEM98 TOP2B TP53I3 TPM2 TPST1 TRAF1 TRAP1 TRAPPC5 TRAT1 TRIM47 TRIM7 TRMO TRMU TSPAN4 TSPYL1 TSSK6 TTBK2 TUBB2A TVP23A TYMS UBE2E1 UBE2F UBE2J1 UBE2M UBE4A UBFD1 UBXN6 ULBP2 USP8 UTRN UXS1 VKORC1 VPS41 VWA1 WARS2 WASHC5 WDHD1 WDR54 WDR88 WEE1 WRAP73 YARS1 YWHAG ZDHHC19 ZFAND5 ZFYVE28 ZMPSTE24 ZNF143 ZNF146 ZNF224 ZNF302 ZNF329 ZNF532 ZNF572 ZNF579 ZNF646 ZNF660 ZNF668 ZNF682 ZNF708 ZNF71 ZNF79 ZNF804A ZSCAN22 ZSCAN32 ZUP1 ZWINT
Column: 43032_2025_2010_MOESM1_ESM.xls-6-gene

Genes (564): AAMP ABHD11 ABHD13 ABI3 ACAA1 ACACA ACP6 ACRBP ADA2 ADAM15 ADK ADPRHL1 AFDN AIRIM AKIRIN1 AKT3 ALDH1L1 ALDOB ALKBH8 ANKRD49 AP3M1 AP3M2 AP5B1 APEH APOL3 AQR ARF4 ARFGAP2 ARL1 ARMC5 ARPC2 ARSA ARSB ASH2L ASPSCR1 ATF4 ATG3 ATG4B ATP23 ATP5MC3 ATP5MJ ATP8A1 ATXN10 ATXN2 ATXN7L2 AUP1 AURKC AVPI1 B3GNT4 B3GNT7 BACE1 BCDIN3D BECN1 BEST1 BIRC2 BORCS8 BPI BST1 BUB1B C11orf24 C19orf53 C1orf54 C2orf81 C3 C4BPA C5orf58 C9orf40 CA11 CABP5 CALHM2 CAMSAP1 CAPS2 CASP4 CCDC154 CCDC170 CCDC80 CCL24 CD1E CD22 CD2BP2 CD3E CD59 CDC20 CDCA8 CDS2 CDYL2 CEACAM19 CEND1 CEP164 CEP57 CERS5 CHD2 CHMP2A CHMP6 CHST13 CILP2 CLEC12A CLEC1B CLEC2L CLEC4M CLIP2 COIL COMMD3 COPS3 COPS7A COQ3 COX6A2 CPT1C CREB3L3 CREBBP CREM CRYBG2 CSE1L CTF1 CUL2 CXCR1 CXCR2 CYRIB CYSLTR2 DBI DBNL DCTN4 DCUN1D2 DENND11 DENND2C DENND3 DGCR6 DHODH DHRS7 DHRS7B DMKN DOC2B DOK2 DOK7 DPH1 DRAP1 DST DTNA DTWD2 DTX4 DUSP14 DZIP3 ECI2 EFCAB7 EIF4EBP1 EMB EMC4 EPHX3 ERBIN ERCC4 ERFE ERP27 ERV3-1 ESYT2 ETFB EXOC3L1 FAH FAM111A FAM174C FAM228B FAM76B FBLN7 FBXL19 FBXL8 FBXO21 FBXO27 FCGRT FGF11 FGF17 FGFBP3 FHDC1 FHIP2A FHL2 FKBP1B FKBP9 FLCN FMNL1 FMNL3 FNDC5 FOXO6 FOXRED2 FRS3 FZD1 G3BP1 GALM GANAB GCA GDAP1 GDPD3 GINS4 GK5 GLIPR1 GMPS GNAQ GOLGA4 GP5 GPBAR1 GPD1 GPM6A GPR137B GPR4 GRAMD1A GRAMD2B GRB7 GSN GSTM5 H3C1 H6PD HACE1 HACL1 HDDC2 HDLBP HERC2 HES6 HILPDA HMGB1 HNRNPA2B1 HNRNPLL HPN HSD3B7 HSP90AB1 HYLS1 IDH1 IFIT3 IGFBP2 IGSF22 IL17RA IL1RAP ILKAP ILRUN ING4 INO80B ISG20L2 ITPRID2 JADE1 JAK1 KAT6A KBTBD11 KCNE1 KCNJ8 KCNMB4 KCNQ5 KCTD12 KIF1B KIT KLF9 KLHDC4 KLRG1 KNTC1 KRTAP5-9 L3MBTL2 LACTB LAMTOR2 LCN8 LCP2 LDAH LGALS3 LGALS9B LIN9 LINGO2 LIPA LIPH LMNTD2 LMO4 LPAR3 LRRC8B LRSAM1 LY75 LZTS1 MAP10 MAPK1IP1L MAPK3 MARVELD1 MCOLN2 MCRIP2 MED6 MEF2D MEN1 MERTK METTL25B MGME1 MMAB MMD MOV10 MPND MPP3 MRPL3 MRPL4 MT2A MTMR2 MTOR MTRF1L MTURN MVK MYCBP2 MYLIP MYO1D MYRF MZF1 N4BP2L2 NAA15 NAT14 NBL1 NCBP3 NCK1 NDUFB1 NECTIN2 NFYC NGLY1 NID2 NIPSNAP3A NLRC4 NMI NPIPB2 NPR2 NSMCE2 NT5E NUCLEOLIN NUDT7 NUP160 OPTN OR52W1 OR6K3 OSBPL1A PACC1 PACS1 PAFAH1B2 PAK1 PAK4 PARP1 PARS2 PARVB PAXX PBX1 PCBP2 PCGF2 PCNX4 PCYOX1L PCYT2 PDGFRL PFKL PGRMC2 PI4K2B PIEZO1 PIF1 PIGH PIK3IP1 PIWIL2 PKHD1L1 PLCL1 PLEC PLEKHD1 PLN PNISR PNKD PNRC1 PODN POLR2B POLR3C PPP1R37 PPP6R2 PPP6R3 PPWD1 PRC1 PREX1 PRKCE PRSS53 PRSS8 PTGDR PTGR1 PTPRJ PTPRM PTPRO PVR PYCR1 PYROXD2 PZP QTGAL RAB11B RAB1A RAB20 RAB38 RABGEF1 RABGGTB RALGAPA2 RAPSN RARB RBM19 RBM38 RBM43 RBM45 RBM7 RCN3 RCOR3 REEP6 REM2 RGL4 RGP1 RGS18 RHBDD2 RIBC2 RIDA RNASE2 RNASE3 RNF11 RNF169 RNF212 RPF2 RPS5 RSPH4A RTKN RTN4RL1 RUMY3 RWDD1 RWDD2A S100PBP S1PR4 SAP30 SCN1B SCN2B SCRN1 SCYL3 SDR39U1 SEC14L2 SEC14L5 SELENOO SELP SEMA6B SENP7 SERPINB6 SESN2 SETD1A SFRP5 SH3GLB2 SHCBP1 SHLD1 SHLD3 SIDT1 SKIC8 SLC13A4 SLC25A29 SLC25A34 SLC25A35 SLC25A46 SLC26A8 SLC2A6 SLC2A8 SLC31A1 SLC31A2 SLC43A1 SLC48A1 SLC51A SLCO4A1 SMC2 SMG7 SMG9 SMIM3 SMTNL1 SNAPC3 SNX4 SOBP SPATA2 SPATA25 SPDEF SPDL1 SPECC1L SPEN SPG21 SPHK2 SPN SPPL2A SPSB2 SPTBN5 SPX SRP72 SRSF12 STK32C STOML1 STRN STX1A STX1B TAF8 TBC1D9 TFIP11 TIPE3 TLNRD1 TMBIM1 TMEM121B TMEM14A TMEM17 TMEM175 TMEM184B TMEM248 TMEM51 TMEM54 TMEM63A TMEM98 TOP2B TP53I3 TPM2 TPST1 TRAF1 TRAP1 TRAPPC5 TRAT1 TRIM47 TRIM7 TRMO TRMU TSPAN4 TSPYL1 TSSK6 TTBK2 TUBB2A TVP23A TYMS UBE2E1 UBE2F UBE2J1 UBE2M UBE4A UBFD1 UBXN6 ULBP2 USP8 UTRN UXS1 VKORC1 VPS41 VWA1 WARS2 WASHC5 WDHD1 WDR54 WDR88 WEE1 WRAP73 YARS1 YWHAG ZDHHC19 ZFAND5 ZFYVE28 ZMPSTE24 ZNF117 ZNF143 ZNF146 ZNF224 ZNF302 ZNF329 ZNF532 ZNF572 ZNF579 ZNF646 ZNF660 ZNF668 ZNF682 ZNF708 ZNF71 ZNF79 ZNF804A ZSCAN22 ZSCAN32 ZUP1 ZWINT
Column: 43032_2025_2010_MOESM1_ESM.xls-6-gene_name

Paper: PMC12714839 (part 1 of 3)
